Paper: PMC4765520
Gene lists read by software from the paper's tables and supplementary files (Rummagene). Names were converted to human gene symbols, whatever the organism studied; row order is not kept.

Column: CG-16-253.nxml--Gene
Caption: **1**  Examples of representative hereditary cancer panelsAPCATMAXIN2BARD1BLMBMPR1ABRCA1BRCA2BRIP1CDC73CDH1CDK4CDKN1CCDKN2ACHEK2EPCAMFAM175AFANCCFHFLCNGPC3HOXB13MAXMEN1METMIFTMLH1MRE11AMSH2MSH6MUTYHNBNNF1PALB2PALLDPMS1GenePMS2PRKAR1APTENRAD50RAD51CRAD51DRETSDHASDHAF2SDHBSDHCSDHDSMAD4STK11TMEM127TSC1TSC2TP53VHLWT1XRCC2
Genes (56): SDHD, MEN1, CDKN2A, CDC73, XRCC2, TP53, RAD50, MET, PTEN, SDHB, APC, NF1, MLH1, BRCA2, RAD51C, NBN, CDKN1C, MSH6, PALLD, MAX, SDHA, FH, VHL, CDK4, PMS2, STK11, FLCN, SDHC, WT1, BLM, PMS1, TSC2, FANCC, BRIP1, BRCA1, SDHAF2, ATM, CHEK2, MRE11, BARD1, MUTYH, BMPR1A, SMAD4, MSH2, AXIN2, CDH1, PRKAR1A, TSC1, RET, EPCAM, HOXB13, TMEM127, PALB2, RAD51D, ABRAXAS1, GPC3
